Paper: PMC12429723
Gene lists read by software from the paper's tables and supplementary files (Rummagene). Names were converted to human gene symbols, whatever the organism studied; row order is not kept.

Column: ijms-26-08492.nxml-Table_3-Gene
Genes (34): ABCC6, ADGRA1, ANO3, ATP6AP1, CLDN10, CNOT1, DGKB, EXT2, FOXO1, FOXP2, GPR12, HS3ST3B1, IFT140, ITPR2, JAG2, MDGA2, MMP16, MMP27, MRPS6, NHLRC2, P2RY6, PGA5, POLD3, RAB6A, RB1, RGS20, SHC1, SHISA9, SPRED1, TMPO, TULP4, VIPR1, WDR37, WT1
